Gene lists read by software from the paper's tables and supplementary files (Rummagene). Names were converted to human gene symbols, whatever the organism studied; row order is not kept.

Genes (8): C12orf57 C2 C3 C4A C5 C6 C7 C9
Column: 12877_2024_5086_MOESM2_ESM.docx-0-Caregiver_ID

Paper: PMC11264791
